Paper: PMC10188594
Gene lists read by software from the paper's tables and supplementary files (Rummagene). Names were converted to human gene symbols, whatever the organism studied; row order is not kept.

Column: 41598_2023_Article_34983.nxml--Antibody
Caption: light haematoxylin counterstain. For the indicated antibodies, the procedure of antigen heat retrieval was **1**  Antibodies that were used in this study and subcellular distributionCytokaretin (CK-pan)EMACD99Bcl-2TLE1NKX3.1SOX2PAX7INI-1
Genes (7): BCL2, CD99, NKX3-1, PAX7, SMARCB1, SOX2, TLE1
